Paper: PMC5838211
Source: Rummagene, which extracts columns of genes from supplementary tables. Genes are given as human symbols even where the study used another organism, and not in the table's order.

Column: 13361_2017_1858_MOESM1_ESM.docx-0-Table_of_Contents_1
Caption: (DOCX 2054 kb)
Genes (13): RPS13, RPS5, RPS15, RPS17, PSMD1, RPS23, RPS21, RPS16, RPS19, RPS18, RPS25, RPS24, RPS20
